Paper: PMC4928325
Source: Rummagene, which extracts columns of genes from supplementary tables. Genes are given as human symbols even where the study used another organism, and not in the table's order.

Column: 40478_2016_Article_334.nxml--symbol
Caption: in the primary visual cortex using the described cut-offs (see Fig. 3 and Table **1**)  Microarray analysis of Gene Expression in Primary Visual Cortex in DLBPENKHTR2CSOWAHAMAL2TAC1FKBP1APRKCBENTPD3ELMOD1RTN4ATP2B1GPR6PPP3CACOCHCRYMSLC32A1AP1S1GUCY1A3FGF13SYT1GABRA5CT45A1LPLMAP7D2PDYNTSPAN13PDP1TUSC3NELL2SSX2IPSYN2ITPR1GAD2PPP4R4ANKRD34BNSFBTBD10SCN2BRTN1PARM1ANO3CNR1LPPR4MAP2K1AKAP11INPP5APAMERICH3HPRT1ABHD12BNBEAHS6ST2DNAJC12DCLK1SLC14A1IL4RGSTM1SQSTM1VWFNPIPB4TAGLNLOC285407TMEM137HBA2TXNIP
Genes (54): PPP4R4 ELMOD1 TXNIP VWF SOWAHA GPR6 MAP2K1 RBM14 GSTM1 TUSC3 AKAP11 ATP2B1 HTR2C SYN2 CT45A1 NPIPB4 HBA2 TSPAN13 IL4R CRYM ITPR1 FGF13 DNAJC12 MAP7D2 SQSTM1 NELL2 SCN2B PARM1 BTBD10 SSX2IP NBEA NSF SYT1 SLC14A1 TAGLN AP1S1 ERICH3 MAL2 ABHD12B PRKCB INPP5A DCLK1 RTN1 COCH FKBP1A HPRT1 ENTPD3 LPL PDP1 RTN4 ANO3 PLPPR4 HS6ST2 ANKRD34B
